Paper: PMC9764181
Source: Rummagene, which extracts columns of genes from supplementary tables. Genes are given as human symbols even where the study used another organism, and not in the table's order.

Column: mmc2.xlsx-Sheet1-gene_name
Caption: Supplemental table S2
Genes (594): STIP1, YTHDF2, RAE1, MDH2, AFDN, ENAH, CPSF1, RPS14, ZC3H4, SLC25A11, GLA, PPP1CA, AKAP8L, PDIA3, DDX3X, ZNF281, RPS24, NPEPPS, MATR3, TPM4, MAT2A, CCT4, CSNK2B, MLF2, PHB2, ABCE1, HNRNPA2B1, NUP93, RPS23, HCFC1, DNAJA1, DDX20, SPTLC1, CUL1, FKBP4, RPS6, PRPSAP1, RPS5, WDR5, SRSF3, OAT, ABLIM1, PSMA6, RPA1, PRKDC, PSMA5, TWF1, PELO, ZNF629, PPA1, SHMT2, OGT, RPL23, NOLC1, ILF3, G3BP1, SRRM2, RPL13A, PRKCSH, HNRNPM, EEF1B2, TARDBP, SPRYD3, MAGED2, PDHA1, RPS20, RALA, RPS17, RPL11, RDX, CANX, TMEM43, SF3B3, CNP, CS, GTF3C5, RPS2, EIF3E, HSPB1, PRPSAP2, PSMD1, FIP1L1, LARP1, DIS3, CCT3, STUB1, PSMC4, EEF2, NONO, DDX5, TIMM50, ACAT1, LRRC47, MYCBP2, CAPZB, XIAP, CDC42EP1, EIF3G, PCBP1, TCERG1, CCT8, RUVBL1, SNRPD2, RBM10, SUCLA2, PHB1, HSPA5, SMC2, GCAT, RACK1, HNRNPD, CDC73, NOTCH2, POLR2B, ACTN4, PSMC6, AMOT, RPL32, GIGYF2, SND1, SPECC1L, PHGDH, LDHA, BTF3, HSPH1, DNAJC8, NUDC, ATP5PD, KARS1, CDC42BPA, HSPA9, SLC25A6, TAB2, SSB, ANKFY1, DDX6, DOCK7, BAG2, TRAFD1, RPL38, RPLP0, DARS1, RBM39, PAXIP1, CA2, RPL31, TCP1, AGO1, NPM1, PSMC5, MCMBP, TPM3, RPS8, DDX46, PSMC3, CCT2, MTHFD1, KDM6A, USP15, TPI1, RPL24, RPL27, PRPS1, PRKAR1A, PSMC1, VDAC2, PDLIM7, SMC1A, ELAVL1, SNRNP200, TFRC, HNRNPA0, TAGLN2, PSMD6, RCN2, LGALS3BP, CDC5L, HUWE1, YWHAQ, PSMD11, MYH10, RPL28, BIRC6, SUN2, PPM1B, STK38L, DYNC1H1, HSP90B1, EPB41L2, COX5A, STK38, CKB, RIOK1, PLEC, LDHB, RPS27A, ACTN1, DVL2, KHDRBS1, DNAJA3, PDHB, PDIA4, RPS3A, SUGT1, ALDOA, EIF3D, PRRC2C, RBMX, SERPINH1, ACLY, PRDX2, TUBA4A, TRA2B, DCTN1, DDB1, PSMD2, XRCC6, RPS13, SMU1, CNBP, PSMD12, MID1, PLS3, HSPD1, TALDO1, EEF1G, MAP3K7, JAK1, RTCB, FBXW2, SPTAN1, NASP, DNAJA2, PSME3, RBM25, YTHDF3, TUBB, TUBB4A, SRSF2, PPP1R12A, SRSF1, PEBP1, CORO1C, HNRNPK, EIF4B, FASN, ALYREF, CLPB, RBX1, RIOK3, RANGAP1, GART, DLD, MYC, SSR4, DLST, ALDH18A1, DNAJB12, VDAC1, DHX15, EEF1D, PGRMC1, LRPPRC, SERBP1, XRN2, PRDX6, RSL1D1, MAP7D1, MYL6, RBM17, PGK1, TAB3, HSP90AB1, THOC1, PPP1CC, RPS9, PSMA1, EARS2, CTBP2, CHD4, RPL8, RUVBL2, PREB, ATP5F1C, MPRIP, SPIN1, RPS19, PRR36, NUCLEOLIN, HNRNPR, TUBB2A, RPN1, HNRNPH1, PSMC2, BCLAF1, EIF4G1, RPL14, MAP1B, DBN1, PRMT5, WDR33, PSMD3, HSPA8, RPL6, SRPRB, UCHL5, PRPF8, HDAC2, LIMA1, RPL18, RPL21, CLASP2, NOB1, ZC3HAV1, TUBB4B, RPS16, PARP1, CTTN, GNB1, TNRC6B, ASH2L, SNRPD3, NBN, GSTP1, MYH9, FBXO45, SLC25A3, CAMSAP3, GNAI3, OTUD4, TLN1, UBA1, POLR1C, GLUD1, VIM, CALD1, STOML2, LUZP1, CCAR2, FBL, EMD, RAP1B, RPL15, SNW1, DDX39B, RPSA, RPL7A, COPG1, PSPC1, ADRM1, HNRNPAB, RPS25, TMED10, RPL3, USP9X, PSMA3, MRPS5, ATP5F1A, ZNF24, PSMD14, CFL1, NAV1, CPSF7, RPL35, DNAJB11, HNRNPA1, MAP4, HNRNPU, CCT7, IMPDH2, CCT5, GANAB, RPS11, SPTBN2, TET2, EIF3F, HADHA, PCBP2, DNAJC7, DDX21, GMPS, RPL37A, RPL13, RPL29, TRIP6, RCC2, WDR59, H1-4, ZNF598, SRRM1, MCM6, PSMA2, EIF4A1, XPO1, BAIAP2, ENO1, LRRC59, MAGED1, PTBP1, ATP2A2, IPO8, FBXW7, PHF5A, CLNS1A, CTPS1, MARCKSL1, TUBB2B, RPS18, RPL34, AHCY, RPS3, TNPO1, ILF2, CHERP, AKAP8, PSMA4, TCOF1, FARSA, TJP1, SRSF6, RAN, RARS1, PAICS, EIF3A, SRSF7, LTV1, ERLIN2, RPS4X, CDKN2A, IMMT, EPRS1, IQGAP1, PDIA6, EFTUD2, IGF2BP1, FUBP1, SCRIB, CHAF1B, PGAM1, PSMD8, P4HB, DHX9, RPL22, IRS4, PAWR, VCP, POLR2A, U2SURP, PRKAR2A, DDOST, RPL5, PSMD7, SNRNP70, FXR2, PRPF31, RPS7, PSMB5, EIF4G2, RPL18A, EIF3H, DDX17, TKT, RPL23A, RPS10, HAX1, P4HA1, WDR77, PPP6C, SLC25A5, CAPRIN1, SF3B2, SYNCRIP, FLNC, RPL19, UBR5, PAF1, ARCN1, PSMB1, SEC63, FLNA, HNRNPDL, ALDH1B1, HSPA4, MGA, PABPC1, XRCC5, IARS1, ATP5F1B, SMN1, PSMB6, PKM, TUBB6, PRPF19, TP53, NTPCR, GCDH, TPM1, RPL4, YWHAB, SMC3, ASNS, YBX1, SF3B1, STMN1, MARCHF7, AIFM1, EIF3B, GPRASP2, CAPZA1, PPIA, DSP, SFPQ, DNAJB1, MRPL17, EIF2S3, TRIM21, OBI1, COPE, HNRNPF, DCAF7, EIF3I, KHSRP, GRSF1, GLIPR2, VCL, PSMD13, RPL27A, CCT6A, NOM1, YWHAG, PALM2AKAP2, PPP2R1A, YWHAE, TRIM28, RBM14, SPTBN1, SAMHD1, KPNA2, SKP1, H1-10, MCM3, SF3A1, THRAP3, CALR, YWHAZ, TAB1, PABPC4, PSMB2, CEP57, AMBRA1, PSMB4, RPL10A, RPL10, DLAT, AFG3L2, IVNS1ABP, HSPA4L, KPNB1, CAD, PRDX1, GPI, CSE1L, CPSF2, RPL9, MCM7, LARP4B, TUFM, RCN1, RPL17, RPL7, FLNB, ATP1A1, DIABLO, BSG, PSMD4, PCNA, PKP2, HSPE1, GALK1, CLTC, SNRPA, PDLIM5, ATAD3A, ZRANB2, NUP205, TMPO, GAPDH, RPL12, MCM5, ZYX, RBBP4, HNRNPL, CEP170, KMT2D

Column: mmc1.xlsx-MS_data-gene_name
Caption: Supplemental table S1
Genes (1140): EIF3K, IMMT, PARP1, MCMBP, CLTC, EIF4B, CLPB, PGAM5, HNRNPA3, GPRASP2, PPM1F, ACAP2, TWF1, LYZ, SCAMP2, VAT1, DDX5, PSMC5, RPS10, EXOC4, MYC, TRIM25, TUBB6, MPRIP, AKAP12, STIP1, ESYT2, ACTN4, MAGED2, RPL7, VPS4A, TJAP1, RBM8A, ACTR1A, AP2M1, MICAL3, CCT5, PPIA, ZNF281, AHCY, UMPS, ZKSCAN1, PRR12, RPL7A, UBE2Q1, FBL, MEPCE, CCT7, HNRNPD, ATP5F1D, PFKP, UTP18, COPA, XRN2, TRIM21, GNAL, SNRPD2, RBM3, CAND1, YWHAB, DNAJB1, RPL17, CPVL, YTHDF2, SRSF2, DICER1, HAT1, NSUN5, MRTO4, ZBTB10, BIRC6, RPS15, ACTR3, PFKFB3, NAV1, AIMP2, HNRNPK, PEBP1, CCT2, ATP5MF, AUP1, PSMB4, ZNF622, SFN, CORO1C, IPO7, PELO, BSG, CSE1L, ATXN10, ABLIM1, SENP5, NUMA1, MYH9, STMN1, DDX21, NDUFS1, ZNF629, SRP14, HCFC1, KPNA2, MTHFD1, TRIM65, ATP1A1, LRRFIP2, ESS2, SRC, SHMT2, HAUS6, MCM6, LIN7C, PSMA2, RPL3, PSMB1, SMC2, AHSG, NUP107, SLC16A1, ANP32B, DIABLO, VDAC3, PDLIM1, RBBP5, GART, ERLIN2, RPL18, GSTP1, ARHGAP21, ESD, GAPDH, LRRC41, PRR5, PHF5A, TAF15, SNW1, TARS2, STRAP, SF3B2, TAB1, KRT5, NUDT21, MRPS11, CHERP, ARCN1, RANBP9, PRDX1, MRI1, KRT9, SLC25A11, EIF3F, NUP205, ZNF148, POLR2A, PSMC1, CDK9, TUBB3, PSMC4, NMD3, GNL3, COPG1, SUN2, ATP5F1C, FKBP4, RAN, RPS25, GTF3C1, TRAFD1, ATP6V0D1, HSPA4L, SLAIN2, CORO1B, WDR59, TFRC, LDHB, PRKAR2A, POTEJ, SMN1, CLINT1, HAX1, RPL5, H1-0, PPP1CA, NPM1, CA2, CHCHD3, DDB1, PLS3, TMX1, PSMD13, KHSRP, HSPB1, TUBB, ATIC, KIF18B, WIZ, CSDE1, DNAJC10, CNBP, BLMH, CDC42EP1, FIP1L1, SUGT1, PCID2, IGF2BP1, ATP5PD, ZNF318, ELAC2, CSNK1D, KRT8, COPS2, NOM1, MRPL38, XPO1, HSP90AA1, DNAJA1, FASN, COPS4, RPL23A, AKR1B1, SRRM2, YWHAZ, P3H1, HYOU1, YWHAQ, LAGE3, RPS19, RPS2, PFN1, NDUFS3, PRDX4, PTCD3, PDIA6, DDX6, EIF3G, FMR1, SLIRP, PRPF19, GSS, PSMB7, MAD2L1, EPB41L2, DSG2, GIGYF2, CCT3, RPL29, GNB2, ELAVL1, UBR5, PRPF8, RACK1, ATP1B3, MAP1S, TAF6L, PSMD8, CTNND1, MYCBP2, AGK, ZNF24, RP9, CDC5L, PDHA1, RTCB, ARPC5, ACTN1, STT3A, CALD1, PSMC2, TAB2, ADAM15, SLC25A12, MLF2, IRF3, HSP90AB1, RPLP1, DHX15, IQGAP1, ZYX, RADIL, GATAD2B, WDR12, FPGS, LRRFIP1, POTEE, PTS, ROCK1, OTULIN, THRAP3, SLC1A5, COPE, FLNC, RIOK3, DDX3X, MAP4, RPS4X, ABI1, TMED2, TUFM, PUF60, EIF4G1, IGF2R, NUP153, EEF1G, BMS1, RPL21, YBX1, DARS1, DVL2, HUWE1, PNPT1, RRP1, MED17, GPI, INTS11, MCM2, THUMPD1, PHF6, SLC25A5, ZNF703, CYCS, RPS11, TARS1, HNRNPAB, PRR36, RHOG, OBI1, FBXW2, PSMD7, SF1, RPL30, SLC25A6, PRPSAP1, SUCLG1, FXR2, POLR2B, ATP5F1A, SPTLC1, UBE2V1, EPRS1, PTMA, SPTBN1, LIMA1, PHB2, IMPDH2, FUS, PGAM1, RPL8, GIPC1, RPL32, KIF5B, GCDH, PSMA1, SLC7A5, SERBP1, YWHAG, NT5C2, PKP2, LARP4B, OGT, MTA2, ERH, TMEM33, BCAP31, EI24, FLG, PSPC1, STUB1, TXN, EIF3D, PA2G4, CPSF7, AAR2, PCBP1, RNF40, CAPZA1, VDAC2, G6PD, BUB3, AKAP8, GMPS, LDHA, PRPF31, CTR9, USO1, SSR4, HSPA9, PKN2, TKT, PYGL, GANAB, IRS4, CSN2, NAA15, DNAJB12, CNOT1, PPIB, ACAT1, PALM2AKAP2, SNRNP200, RBX1, H1-4, UBE2M, AFG3L2, PPP2R1A, TIMM50, PRPS2, PSMD12, PAICS, PROSER1, EIF2S3, SFPQ, MRPS25, TUBB2A, HNRNPR, CASZ1, KHDRBS1, NUP93, RBMX, SMARCE1, RANBP10, CIAO1, NCAPD3, SRSF3, ARAF, NBN, GEMIN4, BAG2, LARP1, RPL6, RPA1, ACTB, USP9X, GTF2I, RAI14, HACD3, SF3A2, PLRG1, AHSA1, ENAH, UPF1, TJP1, RP2, SMC3, PPP1R12C, SEC23A, SKP1, PABPN1, RPS3A, DCTN1, VCL, PSAT1, RPS27A, USP15, RPL23, JAK1, RAE1, MCM4, LRRC47, PGRMC1, DDX28, ANXA5, MAGT1, NUP188, GCN1, RNF114, PAWR, PPAN, DBN1, BTF3, CLNS1A, BCLAF1, RPS12, IARS1, PPP1R12A, MOB2, NUCLEOLIN, TRIM38, PPHLN1, GNB1, SRPRB, MAGED1, MYO6, PEPD, WDR33, SNRPB2, RAD23B, HDHD5, BZW2, TNPO1, RCC1, RPS20, DLD, TMOD2, COPB2, RPS3, NTPCR, SYNCRIP, RSL1D1, RPL4, AGO1, PCNA, L3MBTL2, GOT1, CNN3, SNX2, SLC35E1, IPO8, ACTG1, PCBP2, MAT2A, GRSF1, HNRNPDL, CKAP4, DIS3, FAF2, KLHDC10, RPL31, PSMD4, SNAP29, RDX, PREB, PRKAR1A, RPS17, GALK1, DDOST, CPSF2, RING1, ZC3HAV1, PSMB6, CS, CCNT1, VPS35, EIF4A1, ALDH7A1, KPNA3, TPM1, EIF4E, TSC2, CSNK2A2, ADRM1, CFL1, PFAS, CCT4, PRRC2C, EIF3I, RNF138, CTBP2, MAP3K7, TARDBP, CSNK2B, PRRC2A, EARS2, TES, RPL11, SEC63, FUNDC2, FBXW7, LSM14B, U2SURP, GNAI2, CDC42BPA, WNK1, PC, RPL38, AMOTL1, ASCC2, GDI2, CTTN, ASH2L, MFF, DLST, EHD4, PRPSAP2, XRCC5, RPS28, SF3B3, CNP, AAMP, SSBP1, CCT6A, RPS6, MAP1B, TCOF1, CBR1, GALNT2, KRT6B, TXLNG, NACA, SCRIB, KPNA4, PDHX, UBN1, PPM1B, PSMB3, DLAT, CDKN2A, VCP, RPS18, MID1, SUCLA2, HDLBP, RANGAP1, DNAJB11, HNRNPA2B1, GTF2F1, HSPA2, DYNC1I2, RRAS2, FUBP1, DNAJA2, TMPO, ALYREF, RPN2, PFN2, RPS8, PPP1CB, SAMHD1, MRPS9, RPS24, NCOA6, COPZ1, CUL1, GLUD1, DHX9, MTREX, MRE11, DDX42, ZNF316, ZRANB2, PNKD, KCTD12, TRAP1, SNRNP70, PPP1CC, HNRNPC, GAR1, DDX1, POTEI, LUC7L, PAK4, ATXN2L, SPTBN2, NONO, EEF2, HADHA, PMPCA, CHAF1B, CDC73, RNF2, PTGES3, H1-2, TECR, PYCR2, CAPRIN1, FLNA, ARPC4, TJP2, PSMA6, SEC13, TMEM43, AARS1, TPI1, UBA1, RPS13, FBXO45, PDLIM7, ETFA, CCAR1, PPP6C, MED18, KRT10, PSMC3, NASP, LARP4, EPB41L3, HRNR, CHD4, DOCK7, DNAJB2, LRRC59, MYH14, SRPK1, NOB1, FLNB, ENO3, CSRP2, EFTUD2, YTHDF3, SLC25A22, MAP7, COX6C, MED14, MARCKSL1, SMARCA4, POLR2E, GLIPR2, TP53, AMOT, TPR, MCM7, DYNC1H1, TOP1, ATP5F1B, HDDC2, PSMB2, LRPPRC, CBR3, TRIP13, ABCE1, RPL35, PSMA4, NUDCD1, ERAL1, NOP53, PSMD6, RRP12, G3BP2, PSMB5, AKAP8L, EIF3E, PCMT1, NOTCH2, DCTPP1, H4C1, RPS7, NAMPT, EWSR1, MDH1, LTV1, CANX, MATR3, RNF5, GLA, SLC3A2, RPS16, MRPS27, GTF3C3, PRPF40A, ZC3H15, FEN1, FLII, SSR3, RANBP2, ZXDC, DYNC1LI1, MAP7D1, SLC25A13, DCAF7, SND1, P4HB, ANXA11, SF3B1, HSPA1L, TNRC6B, PRKDC, KIF11, GNAI3, NUDC, PTBP1, DSP, ZNF598, TRIM28, AGPS, USP7, KRT1, RPL22L1, RPS14, TUBA1C, PYCR3, YWHAE, RPSA, RUVBL1, RPL19, PSMA3, KRT2, RTL8C, EIF3H, H1-10, KPNB1, UBAP2L, ENDOD1, PPP2R2A, GRWD1, PPA1, TBL2, GRPEL1, CFAP20, LGALS3BP, RBM5, POLD1, PPT1, TOR1AIP1, MRPS18A, CIRBP, HNRNPH2, MRPL17, SRSF1, XIAP, CDC37, ATP6V0A1, EEF1B2, GSR, TPM4, DNAJB4, CAPZB, STK38L, IGBP1, PSMA5, AGAP3, SRSF4, TUBB4A, AMBRA1, GSN, PRMT1, ELOC, PSMD11, PPM1G, TCERG1, RCC2, TUBA1B, ZC3H4, LRCH3, KMT2D, CALR, HNRNPM, IVNS1ABP, NUDT5, IFRD1, SRSF6, DDX46, YARS1, CLASP2, NPEPPS, SLC25A3, HDAC1, POLE, NOP56, CFL2, SRRM1, COPS8, CPSF6, SFXN4, SEC24B, RNF113A, EBF2, SF3A1, MCM3, RPL37A, AFDN, PHGDH, RPL27A, RPS23, ATP2A2, KRT14, RIOK1, CUL3, TCP1, TUBA4A, PSMD3, SERPINH1, SSR1, ALDOA, ACOT7, HNRNPH3, CPSF1, CWF19L1, HSP90B1, PSMD1, PGK1, RPL37, EEF1D, HNRNPH1, PRDX3, MYL6, RPN1, PABPC4, DRG1, WARS1, TSPYL1, CCN1, SMU1, RBM25, NCAPH2, WWTR1, PARK7, PDIA3, SET, EIF3M, METTL13, TRUB1, MON2, WDR1, SF3B6, TUBB2B, FHL1, ANKFY1, G3BP1, RPS5, TUBB4B, RBM14, UCHL5, SRP68, RAP1B, HNRNPF, FSCN1, PRKCSH, ENO1, HSPA6, PHB1, QPCTL, GNAS, TLN1, TPM3, DDX20, DIMT1, PLEC, PSME1, CCT8, IPO4, MGA, NUTF2, ACLY, TRIP6, CCAR2, ILF2, P4HA1, CTPS1, SAE1, SEC16A, METTL3, RPS29, MRPS5, ADSL, RPL35A, EIF3B, GMPPA, POLD3, TRMT2A, DDX50, ALDH1B1, AARS2, PSMD2, HSPH1, SPECC1L, SPIN1, RAF1, SDF4, LZTS2, IPO5, PAF1, FARSA, LIMD1, RPL22, ARHGEF2, ILF3, ATP12A, FAR1, RNASEL, APMAP, MACF1, OTUD4, LPCAT1, HADHB, NARS1, GTF3C5, KARS1, TRMT1, RAB5C, RBBP4, UQCRC2, LMNB1, RBM39, TAB3, MBNL1, CKB, ANXA6, USP14, CEP170, HSPE1, LUZP1, MCM5, RPL13A, AKAP11, SPTAN1, ALDH18A1, AP2B1, COPRS, XRCC6, RPL18A, HNRNPU, PAXIP1, CAD, ZNF414, SSB, COX5A, CADPS2, RALA, CAMSAP3, TMOD3, LYN, SRSF5, PDLIM5, STOML2, TTC4, DDX39B, IGF2BP3, MYH10, EIF4H, HSPD1, OAT, TALDO1, ASNS, RPL24, THOC1, AIFM1, DNAJB6, ALDH9A1, SRSF7, ATAD3A, TRAF4, RARS1, DDX17, PPID, NDUFS2, TET2, PPP1R18, DNAJC8, KTN1, CEP57, VARS1, RCN2, PSMC6, PSMD14, WDR5, RUVBL2, PKM, GATAD2A, NOLC1, DNAJA3, HSPA4, HNRNPL, KDM6A, RBM10, ALB, ATXN2, TXNL1, PNO1, EIF2S1, TMED10, BAIAP2, CDC42, VIM, GCAT, NELFB, SPRYD3, RPL12, RPL10, EIF3A, ERP29, TAGLN2, HSPA5, UCK2, SRM, RCN1, RPL15, RPL13, MAPK3, VTA1, RECQL4, HINT1, SCAMP4, PRDX2, SNRPA, CTU2, LASP1, HNRNPA1, CALU, PDIA4, HARS1, VDAC1, PRPS1, RO60, YIPF5, GAPVD1, UBL4A, TUBGCP6, SETD4, MDH2, TUBB1, EIF3L, DHCR7, U2AF2, CYB5R3, PDHB, TUBA1A, PRMT5, UBE3C, WDR6, LMNB2, PRDX6, ATAD3B, NEFM, RPL9, RPL28, RPL14, IQGAP2, HNRNPA0, BCAS2, RPL34, EIF4G2, SNRPD1, IGF2BP2, EMD, RPLP0, PSME3, RNF115, COQ8A, SNRPD3, RPL10A, POLR2C, WDR77, STX12, RPL27, NSUN2, MIF, HSPA8, TRA2B, DNAJC7, RPS9, RBM17, ALG13, CSNK1E, STK38, POLR1C, KRT16, SMC1A, CAP1, DDX18, PABPC1, HDAC2, ZC3H18
